Paper: PMC11843243
Gene lists read by software from the paper's tables and supplementary files (Rummagene). Names were converted to human gene symbols, whatever the organism studied; row order is not kept.

Column: jcav16p1438.nxml-Table_3-Gene_name
Genes (8): AQP3, IGFBP7, IGLL5, LYZ, MUC1, MYO6, NAPSA, WFDC2
